Source: Rummagene, which extracts columns of genes from supplementary tables. Genes are given as human symbols even where the study used another organism, and not in the table's order.

Genes (67): ANXA1, AREG, BATF, BCL2A1, BIRC3, BTG1, CD83, CNRIP1, CPA3, CREM, CRIP1, DCTN3, DDX46, EHD1, EMP3, FAM107B, FDX1, FUS, GADD45B, GPR183, GRAP2, HAMP, HCLS1, HILPDA, HMGB2, HNRNPA2B1, HSPA1B, ICAM1, ID2, IL13, IL2RA, KDM6B, LMNA, MCL1, MT2A, MYADM, NAMPT, NFKB1, NFKBIA, NINJ1, NUDT14, OAZ2, PIM1, PIM3, PLK3, PTGS2, REL, RELB, RGCC, RGS1, RICTOR, RNF145, SDCBP, SERBP1, SLC26A2, SLC45A3, SOCS3, SRSF7, SWAP70, TALDO1, TENT5A, TESPA1, THAP2, TNFAIP3, TOP1, TPP1, TXNIP
Column: 41422_2020_355_MOESM17_ESM.xlsx-Mast_cell-gene
Caption: for each cancer type separately, both in tumor versus normal tissue (Supplementary information, Table **S4**)  Table S5

Genes (345): A2M, ABCA1, ABI3, ACP5, ADAM28, ADAP2, ADGRE5, ADM, ADORA3, AGRP, AK4, AKR1C3, ALCAM, ALDH2, ALOX5AP, ANKRD22, ANKRD28, ANPEP, ANXA1, ANXA2, ANXA5, AOAH, AP1S2, APOC1, APOD, APOE, AQP9, AREG, ARHGDIB, ARL4C, ATP6V1F, BCAT1, BCL2A1, BIN2, BLVRB, BNIP3, BTG1, C19orf38, C1QA, C1QB, C1QC, C2, C3, CA2, CADM1, CALHM6, CALM1, CCL13, CCL18, CCL2, CCL22, CCL3, CCL3L3, CCL4, CCL4L2, CCR2, CD14, CD163, CD1C, CD1D, CD1E, CD300E, CD44, CD48, CD52, CD55, CD59, CD69, CD84, CD9, CDKN1C, CES1, CFD, CFP, CHI3L1, CLEC10A, CLEC4E, CLEC5A, COL1A1, COL1A2, COLEC12, CORO1A, COTL1, COXFA4L3, CREG1, CRIP1, CSF1R, CSF3R, CST6, CSTA, CTSD, CTSH, CTSL, CTSZ, CX3CR1, CXCL1, CXCL8, CXCR4, CYP27A1, CYP27B1, CYSTM1, CYTIP, DAB2, DCN, DUSP1, EEF1B2, EGFL7, EHD1, EMB, EMP1, EMP3, ENO1, EREG, ETV5, EZR, F13A1, FABP4, FABP5, FAM110A, FBP1, FCGBP, FCGR2B, FCGR3A, FCGR3B, FCGRT, FCN1, FGL2, FLNA, FOLR2, FOSB, FPR1, FPR3, G0S2, GAL3ST4, GAS6, GCA, GCHFR, GK, GLIPR2, GLRX, GMFG, GPNMB, GPR183, GPR34, GSTO1, GYPC, HCAR2, HCAR3, HCST, HERPUD1, HLA-DMB, HLA-DQA1, HLA-DQB1, HMGB2, HRH2, HSP90AA1, HSPD1, HSPH1, ICAM2, ICAM3, IDO1, IER2, IER3, IFITM2, IL1B, IL1RN, IL2RA, IL3RA, INHBA, IRAK3, IRS2, ITGB2, IVNS1ABP, JUNB, KCNMA1, KCNMB1, KCNN4, KLF2, LAP3, LCP2, LDHA, LGALS2, LGALS3, LGMN, LILRA1, LILRA5, LILRB2, LILRB4, LILRB5, LIMD2, LIMS1, LIPA, LMNA, LPAR6, LPL, LRRC25, LRRFIP1, LST1, LTA4H, LTC4S, LYPD2, LYST, LYVE1, MAF, MAMDC2, MAN1A1, MARCKS, MARCKSL1, MARCO, MATK, MCEMP1, MEF2C, MEGF9, MERTK, METTL9, MFSD12, MGP, MGST1, MGST3, MIF, MMP12, MMP19, MMP7, MMP9, MNDA, MRC1, MREG, MS4A4A, MS4A6A, MSANTD3, MSR1, MTSS1, MXD1, MYADM, NAAA, NAMPT, NAP1L1, NDRG2, NFKBIZ, NPL, NRIP3, NUPR1, OLFML3, OLR1, OSM, OTOA, PAG1, PCOLCE2, PDE4B, PDK4, PDLIM1, PDLIM4, PDXK, PGAM1, PHLDA1, PHLDA3, PID1, PKIB, PKM, PLA2G7, PLAAT3, PLD3, PLD4, PLEK, PLTP, PMP22, POU2F2, PPA1, PPARG, PPIF, PSTPIP2, PTGER2, PTGS2, PTPN6, PTPRC, PTPRE, RARRES1, RASSF4, RB1, RBP4, RBP7, RETN, RGCC, RGS1, RGS10, RGS2, RHOC, RHOH, RIPOR2, RMDN3, RNASE1, RNASE6, RNASET2, S100A12, S100A13, S100A8, S100A9, S100B, S100P, SAMSN1, SCG5, SDC2, SDC3, SDS, SELENOP, SELL, SERPINA1, SERPINB9, SERPINE1, SERPING1, SGK1, SLAMF9, SLC25A37, SLC25A6, SLC2A3, SLC40A1, SLC7A11, SMPDL3A, SOCS3, SOD2, SPHK1, SPP1, STAB1, STK17B, STXBP2, TCN2, TESC, THBS1, TM4SF19, TMEM176A, TMEM176B, TMEM37, TMIGD3, TNFAIP3, TNFSF14, TPI1, TREM1, TREM2, TSPAN4, TYMP, UBB, UPP1, VCAN, VSIR, ZNF267
Column: 41422_2020_355_MOESM17_ESM.xlsx-Myeloid_cell-gene
Caption: for each cancer type separately, both in tumor versus normal tissue (Supplementary information, Table **S4**)  Table S5

Genes (183): A4GALT, ABCA3, ABCC3, ADAM28, ADIRF, AGER, AGR2, AHNAK, AK1, ALDH3A1, ALOX15B, ANXA2, ANXA3, APOD, AQP4, AQP5, BCAM, BPIFB1, C11orf96, C16orf89, C19orf33, C1R, C1S, C3, C7, CA2, CALD1, CALM2, CAPN13, CAV1, CAV2, CCNO, CD55, CEACAM6, CFH, CHI3L1, CLDN10, CLDN18, CLIC3, CLIC5, CLU, COL1A1, COL7A1, CP, CST6, CTSE, CTSH, CXCL17, CXCL6, CYP4B1, DBI, DCXR, DDIT4, DLK2, DLL1, DST, DSTN, DUSP23, EMP2, ETS2, EYA2, F3, FABP5, FASN, FGGY, FHL2, FOS, FXYD3, GAPDH, GGT5, GPR87, GPRC5A, GSTA1, HLA-DPA1, HLA-DPB1, HMGB3, HS3ST1, HSD17B2, IGFBP2, IGFBP6, IGFBP7, IL32, ITM2B, JUN, JUNB, KLK11, KLK12, KRT15, KRT17, KRT18, KRT19, KRT5, KRT7, LAMP3, LCN2, LDHA, LIMA1, LMO7, LRRK2, LTF, MDK, MFSD2A, MGP, MID1IP1, MMP1, MMP7, MSRB1, MUC1, MUC5B, MYL12A, MYL6, MYL9, NAPSA, NGFR, NIBAN1, NNMT, NPC2, OLFML3, PCP4, PCSK1N, PDLIM4, PERP, PGC, PIGR, PLPP2, PPIB, PTMA, PTTG1, RAB11FIP1, RASD1, RGCC, RHOV, RPL6, RPLP0, RPS2, RPS4X, RTKN2, S100A10, S100A2, SAA1, SAA2, SCD, SCEL, SCGB1A1, SCGB3A1, SCGB3A2, SCPEP1, SERPINA1, SERPINF1, SFTPA1, SFTPA2, SFTPB, SFTPC, SFTPD, SLC39A8, SLPI, SNCG, SOX2, SOX4, SPINK1, SPOCK2, SPP1, SYT8, TCIM, TFF3, TIMP1, TIMP3, TINAGL1, TMEM243, TMEM45A, TNFSF10, TNNC1, TNNI2, TNS4, TSPAN1, TSPAN13, TSPAN8, UPK3B, VMO1, WFDC2, WFDC3, WIF1, ZFP36L1
Column: 41422_2020_355_MOESM17_ESM.xlsx-Alveolar-gene
Caption: for each cancer type separately, both in tumor versus normal tissue (Supplementary information, Table **S4**)  Table S5

Genes (246): ABCC3, ACTN4, ADCY5, ADD3, ADH1C, ADRA2A, AGR2, ANKRD11, ANKRD36C, ANPEP, ANXA13, AOC1, AQP3, AQP8, ARGLU1, ARID3A, ATOH1, ATP1B3, AURKA, B3GNT6, BCAS1, BEST2, BEST4, BRCA2, BZW2, C1QBP, C2, CA1, CA4, CA7, CCDC170, CCDC34, CCNYL1, CCT2, CD177, CDA, CDC42EP3, CDC5L, CDHR2, CDK18, CEACAM1, CEACAM3, CEACAM5, CEACAM6, CEACAM7, CFTR, CKAP2, CKB, CKS2, CLCA1, CLCA4, CLDN15, CSKMT, CTSD, CTSE, DALRD3, DDX39B, DEK, DHRS9, DIAPH3, DMBT1, DNAJC15, DPEP1, DUT, ELAPOR1, ELF3, EMP1, ENTPD8, EXOSC8, FABP1, FABP6, FBL, FCGBP, FKBP1A, FMOD, FRMD1, FRZB, FUS, GADD45B, GALNT8, GCNT3, GLO1, GNPTAB, GPRC5A, GSN, GUCA2A, GUCA2B, HEPACAM2, HES1, HEXIM1, HHLA2, HLA-A, HLA-B, HLA-C, HLA-F, HMGB1, HOXB3, HPCAL1, HPGD, HRCT1, HSP90AB1, HSPD1, HSPH1, IDH2, IER2, IFI27, IFITM1, IFITM3, IL32, IL3RA, IMPDH2, INF2, ISG20, ITLN1, JUN, KCNN4, KLK1, KRT20, KRTCAP3, LDHB, LDLR, LEFTY1, LGALS9B, LRRC26, LY6G6D, LYPD8, MALL, MAT2A, MATCAP1, MB, MDK, MED29, MEIS1, MEPCE, METTL21A, MLEC, MLLT3, MLPH, MRPL12, MRPL14, MRPS10, MS4A12, MSLN, MT1G, MT1H, MT2A, MUC1, MUC13, MYO1E, MYOM1, NBPF14, NBPF19, NEURL1, NHP2, NME1, NOL7, NPDC1, NPSR1, NUFIP2, NUPR1, OAT, OLFM4, OTOP2, OTOP3, PCF11, PCSK1N, PGM2L1, PKIB, PLAAT2, PLAC8, PLCG2, PLEC, PLK2, POLR2A, POMP, PPP1R1B, PRAP1, PRDX6, PRMT1, PSMA7, PSMB8, PSMB9, RAP1GAP, RASD1, RASEF, REG4, REP15, REPIN1, RETNLB, RHOC, RHOF, RNASE1, RPL10A, RPL3, RPL7L1, RPS17, RPS19, RPS2, RPS3, RPS8, RPSA, RSL1D1, S100P, SCIN, SCNN1A, SDCBP2, SELENOM, SELENOP, SERPINA1, SGK1, SLC12A2, SLC26A3, SLC38A2, SLC51B, SMC2, SNRPE, SNRPF, SOX4, SPAG9, SPATS2L, SPDEF, SPIB, SPINK1, SPINK4, SRPK1, ST6GALNAC1, SYTL2, TBC1D7, TBX10, TCIM, TFF1, TFF3, TM4SF5, TMEM107, TMEM54, TMEM61, TMIGD1, TOMM40, TPSG1, TPX2, TSPAN1, TSPAN13, TUBB2A, WFDC2, XBP1, ZG16
Column: 41422_2020_355_MOESM17_ESM.xlsx-CRC_epithelial-gene
Caption: for each cancer type separately, both in tumor versus normal tissue (Supplementary information, Table **S4**)  Table S5

Genes (101): ADIPOR1, AGR3, AHSP, ALAS2, ALDH1A1, ANK3, AP1S2, ARHGAP15, CA1, CADM1, CAPS, CAPSL, CCDC78, CD9, CDH19, CETN2, CFAP126, CFAP144, CFAP276, CFAP90, CIBAR2, CIMAP1B, CIMAP3, CIMIP1, CLU, CNN3, CRYAB, DCAF12, DNAAF1, DONSON, DST, DYNLRB2, ECRG4, EPB41L2, FABP6, FAM229B, FBXO7, FKBP8, FOXJ1, FXYD1, GPM6B, GPR155, GSTA1, GYPC, HBA1, HBA2, HBB, HBD, HBM, HBQ1, HEMGN, HOATZ, LGI4, LRRIQ1, MAL, MATN2, MIMS2, MKRN1, MORN2, MORN5, MPZ, MRPS31, MS4A8, MYOT, NDRG2, NRN1, NRXN1, OMG, PIERCE1, PLP1, PMEPA1, PMP22, PRDX5, PRNP, PSENEN, RCAN1, RNF10, RSPH1, S100B, SAMHD1, SCN7A, SEMA3B, SLC25A37, SLC25A39, SLC4A1, SNCA, SNTN, SORBS2, SPARC, SPARCL1, SPMIP6, STRADB, TMEM176A, TMEM176B, TMEM190, TPPP3, TSPAN1, TUBA1A, TUBB4B, XKR4, ZMYND10
Column: 41422_2020_355_MOESM17_ESM.xlsx-Other-gene
Caption: for each cancer type separately, both in tumor versus normal tissue (Supplementary information, Table **S4**)  Table S5

Genes (239): ACTG1, ACTN1, AGPAT1, AIF1, AIM2, AKR1B1, ALOX5, ALOX5AP, ANKRD28, ANPEP, ANXA1, APOL3, AREG, ASAH1, ASAP1, ASB2, ATG3, ATP6AP2, ATP6V1B2, B3GNT5, BASP1, BATF3, BCL2L14, BIRC3, BTLA, C1QA, C1QB, C1QC, C1orf21, C1orf54, C3AR1, CADM1, CALHM6, CAMK2D, CARD16, CASP1, CCND1, CCR1, CD14, CD163, CD1C, CD1D, CD1E, CD226, CD300A, CD302, CD40, CD48, CD59, CD68, CD74, CD9, CDK2AP2, CEBPB, CEBPD, CLEC10A, CLEC4A, CLEC9A, CLNK, CPM, CPNE3, CPVL, CREB5, CSF1R, CSF3R, CST3, CTSB, CTSS, CYB5R3, CYBB, DBN1, DGAT2, DNASE1L3, DOK2, DUSP4, EEF1B2, ENSA, ETS2, FCER1A, FCER1G, FCGR2A, FCGR2B, FCGR3A, FCGRT, FCN1, FKBP1B, FKBP5, FNBP1, FNIP2, FOS, FPR1, FPR3, FRMD4B, FTL, FUCA1, FXYD5, FYB1, GAPT, GCSAM, GIMAP4, GLUL, GNAO1, GPX1, GPX4, GSTP1, GYPC, HBEGF, HCST, HERPUD1, HLA-B, HLA-C, HLA-DOB, HMGB2, ICAM3, ID2, IDO1, IFITM2, IFITM3, IGSF6, IL16, IL18, IL1B, IL1R2, IRAK3, IRF8, ITGAM, ITM2B, JAML, KCTD12, LAIR1, LAPTM4A, LAPTM5, LGALS2, LILRB2, LILRB3, LILRB4, LIMD2, LPXN, LSM6, LSP1, LST1, LYZ, MAFB, MARCKSL1, MEF2C, MFSD1, MNDA, MPEG1, MRC1, MS4A4A, MS4A6A, MS4A7, MYL6, MZT2A, NAAA, NAMPT, NCF2, NET1, NME4, NPC2, OLR1, PHACTR1, PILRA, PKIB, PLAC8, PLAUR, PLCD1, PLD4, PLIN2, PLSCR1, PLXDC2, PNRC1, PPT1, PSMB9, PSTPIP2, PTAFR, PTPRE, RAB11FIP1, RAB32, RAB7B, REPIN1, RGCC, RGS10, RGS2, RHOF, RNF13, RNF130, RNF149, RPL8, RUBCNL, S100A11, S100A4, S100A6, S100B, SCPEP1, SDCBP, SELPLG, SERP1, SERPINA1, SERPINF2, SGK1, SHTN1, SLA, SLAMF7, SLC16A3, SLC7A7, SLCO5A1, SNX22, SNX3, SUB1, TACSTD2, TAGAP, TAP1, TAP2, TIMP1, TKT, TLR2, TMEM14A, TMSB10, TMSB4X, TOMM34, TREM1, TSPAN13, TSPO, TUBA1C, TXN, TXNIP, TYROBP, UCP2, VAC14, VEGFA, VSIG4, WDFY4, XCR1, YWHAH, ZEB1, ZEB2, ZFP36L2, ZNF366
Column: 41422_2020_355_MOESM21_ESM.xlsx-cDC_to_mig_cDC-Gene
Caption: in which we identified 30 and 210 genes up- or down-regulated (Supplementary information, Table **S9**)  Table S9

Genes (133): ABRACL, AFF3, AIM2, ANXA2, APLP2, B2M, BACH2, BCL11A, BCL7A, BHLHE41, BIRC3, BLOC1S2, BTG1, BTLA, C1orf162, CALHM6, CAMK2D, CAPG, CCDC50, CCR7, CD200, CD22, CD27, CD37, CD52, CD69, CD72, CD74, CD79A, CD79B, CD82, CD83, CD99, CDCA7L, CHI3L2, CLEC2B, CLEC2D, CORO1A, COTL1, CRIP1, CTSA, CTSH, CXCR4, CYB561A3, DUSP1, EVL, FCER2, FCMR, FCRL1, FCRL2, FOS, FOXP1, GPR183, GYPC, H3-3A, HOPX, HSPA1A, HVCN1, ICAM2, IL4R, ISCU, ISG20, ITGB1, JCHAIN, JUNB, KCNN4, KLF6, LAIR1, LAPTM5, LGALS1, LIMD2, MARCKS, MARCKSL1, MS4A1, NCF1, NEK6, NFATC3, NIBAN3, NOP53, NSMCE1, NT5C3A, PAG1, PFN1, PHACTR1, PIK3IP1, PLEKHA2, PLP2, PLPP5, POMP, RASGRP2, RCSD1, RHOH, RNASE6, RPL18A, RPS14, RPS17, RPS19, S100A4, SAMSN1, SARAF, SCGB1A1, SCGB3A1, SCIMP, SEC62, SELENOH, SESN1, SLA, SLC16A3, SMIM14, SNX2, SPP1, SRGN, SSPN, STAG3, STRBP, STX7, SYNGR1, TCL1A, TEX9, THEMIS2, TMEM123, TMSB10, TNFRSF13B, TSPAN13, TYMP, UBC, UBE2N, UCP2, VIM, VOPP1, YBX3, ZBTB16, ZCCHC7
Column: 41422_2020_355_MOESM21_ESM.xlsx-naïve_B_to_IgM-_B-Gene
Caption: in which we identified 30 and 210 genes up- or down-regulated (Supplementary information, Table **S9**)  Table S9

Genes (160): ACTB, ACTG1, ANKRD28, ARHGDIB, ARID4B, ARPC1B, ARPC2, ARPC3, BTF3, BTG1, BTG2, CAPG, CCNI, CD38, CD48, CD52, CD69, CD74, CD79A, CD99, CELF2, CFL1, COTL1, COX4I1, CRIP1, CXCR4, DDX5, DERL3, DNAJB9, EEF1B2, EEF2, EIF3D, EIF3E, EIF3F, EIF3H, EIF4A2, ELF1, ENO1, ERLEC1, EVI2B, FCRLA, FKBP11, FNBP1, FOS, FOSB, FUS, GAPDH, GNLY, GZMB, H3-3A, H3-3B, HIGD2A, HLA-A, HLA-B, HLA-DMA, HLA-DPA1, HLA-DPB1, HLA-DQA1, HLA-DRA, HLA-DRB1, HLA-E, HMGN1, HNRNPA1, HOPX, HSP90AB1, HSP90B1, ID3, IFI6, IFITM2, IGLL5, ITM2C, ITSN2, JCHAIN, JMJD1C, JSRP1, JUN, JUNB, KDELR2, KLF6, KMT2E, KRT18, LAPTM5, LMAN1, LTB, MBD4, MYCBP2, MYDGF, MZB1, NACA, NCOR2, NOP53, NPM1, NR4A2, OAZ1, OFD1, OGA, P4HB, PABPC1, PABPC4, PCSK7, PFN1, PIM2, PKM, PNISR, PNRC1, PPIA, PPIB, PRDM1, PRDX4, PTPN6, RABAC1, RACK1, RAN, RPL10A, RPL14, RPL23, RPL27, RPL30, RPL31, RPL4, RPL5, RPN2, RPS10, RPS13, RPS20, RPS4Y1, RPS7, RPSA, RRBP1, RSRP1, S100A4, S100A9, SCAF11, SDF2L1, SEC11C, SEC61B, SELENOS, SH3BGRL3, SLC25A6, SNRPB, SPCS3, SRSF5, SRSF7, SSR3, SSR4, TAF1D, TCF4, TNFAIP8, TNFRSF13B, TNFRSF17, TOMM7, TRAF3IP3, TUBA1B, TXNIP, UBA52, UQCRB, VPREB3, XBP1, ZFP36L1, ZNF90
Column: 41422_2020_355_MOESM21_ESM.xlsx-B_cell_to_plasma_cell-Gene
Caption: in which we identified 30 and 210 genes up- or down-regulated (Supplementary information, Table **S9**)  Table S9

Genes (277): ABCA1, ABHD12, ACP2, ACP5, AKR1A1, AKR1B1, ALCAM, ALOX5AP, ANAPC11, ANXA2, ANXA4, AOAH, AP2M1, APOBEC3A, APOC1, APOE, ARHGAP18, ARL2, ARL4C, ARL6IP1, ATOX1, ATP5MC3, ATP5PF, ATP6V1F, BANF1, BCAP31, BEX4, BRI3, C1QA, C1QB, C1QBP, C1QC, C1orf54, CACYBP, CALM1, CALR, CALU, CAPG, CAPZB, CARD16, CCDC107, CCL2, CD14, CD151, CD1D, CD55, CD59, CD63, CD68, CD81, CD84, CD9, CD99, CEBPD, CFL1, CFP, CHCHD10, CIB1, CISD2, CLEC4E, CLEC5A, CNDP2, CORO1B, CORO1C, COX6C, COXFA4L3, CSF1R, CSF3R, CSTB, CTSA, CTSB, CTSC, CTSD, CTSH, CTSL, CTSZ, CXCL16, CXCL8, CYP27A1, DAB2, DBI, DDAH2, DNASE2, DNPH1, DPP7, DRAP1, DYNLL1, DYNLRB1, EGR1, ELOC, EML4, EMP1, EMP3, ENG, ENO1, FABP5, FAM162A, FBP1, FCGR2B, FCGR3A, FCN1, FGL2, FKBP2, FMNL2, FN1, FNIP2, FPR3, GADD45GIP1, GCHFR, GNB4, GNG5, GPNMB, GPX4, GRN, GSN, GSTO1, HEXA, HMGA1, HMGN1, HSD3B7, HSP90AA1, HSP90AB1, HSP90B1, HSPA8, HSPB1, HSPD1, HSPE1, ICAM3, IFI6, IL1B, IL1R2, IL4I1, ISOC2, JAML, KDELR2, LAIR1, LAMP1, LDHA, LGALS2, LGALS3, LGMN, LHFPL2, LILRA5, LILRB4, LIMD2, LIMS1, LIPA, LMNA, LPL, LRRK2, M6PR, MANF, MARCO, MGST3, MICOS13, MIF, MMP19, MNDA, MPP1, MRC1, MS4A4A, MSR1, MYDGF, NDUFB2, NEK6, NME1, NOP10, NPC2, NPL, NPM1, NRP2, NTAN1, NUCKS1, NUPR1, OLR1, OTOA, P2RX4, P4HB, PARK7, PCBD1, PDCD5, PDIA3, PDIA6, PDXK, PEA15, PEBP1, PHB1, PHLDA1, PKM, PLA2G7, PLAC8, PLD3, PLIN2, PLTP, PMP22, PPDPF, PPIA, PPIB, PPT1, PRDX1, PRDX4, PSMA7, PSMD8, PSME2, PTGES3, PTGS2, PTMS, RAB13, RAB5C, RALA, RAN, RBP7, RGCC, RGS1, RGS18, RHEB, RHOC, RIPOR2, RMDN3, RNASE1, RPS27L, S100A12, S100A8, SCARB2, SCD, SDC2, SDF2L1, SDS, SDSL, SELL, SERP1, SERPINF1, SGK1, SLAMF8, SLC16A10, SLC25A39, SLC25A5, SLC43A3, SLCO2B1, SOD1, SPINT2, SPP1, SPRED1, SQSTM1, STK17B, STMN1, SUMO3, SYNGR2, TCEAL4, TFPT, TGFBI, TGM2, THBS1, TMBIM1, TMED9, TMEM147, TMEM176B, TNFSF10, TNS3, TREM2, TUBA1B, TUBA1C, TUBB, TUBB4B, TUBB6, TXN, UBB, UQCC2, VAMP8, VAT1, VCAN, VDAC1, VSIG4, VSIR, XBP1, YBX1, YWHAH
Column: 41422_2020_355_MOESM21_ESM.xlsx-monocyte_to_early_macrophage-Gene
Caption: in which we identified 30 and 210 genes up- or down-regulated (Supplementary information, Table **S9**)  Table S9

Genes (196): A2M, ACP5, AKR1B1, ANPEP, ANXA1, ANXA2, APOBEC3A, APOC1, APOE, ARL4C, ASAH1, BAG3, BCAT1, BCL2A1, BNIP3, BZW1, C1QA, C1QB, C1QC, C2, CA2, CACYBP, CALM1, CCL13, CCL18, CCL2, CCL22, CCL3, CCL3L3, CCL4, CCL4L2, CCL5, CD48, CD52, CD59, CD68, CD81, CD9, CFD, CFP, CHI3L1, CIRSR, CLEC4E, CLEC5A, COXFA4L3, CRABP2, CREG1, CSF1, CSF3R, CSTB, CTSB, CTSC, CTSD, CTSZ, CXCL8, DAB2, DNAJB1, DUSP1, EGR1, EIF5A, EMP1, EMP3, ENO1, ERO1A, FABP5, FBP1, FCGR3A, FCN1, FGL2, FKBP4, FLNA, FOLR2, FPR1, FUCA1, G0S2, GAL, GCHFR, GPNMB, GPR34, GSN, HK2, HMOX1, HSP90AA1, HSP90AB1, HSPA1A, HSPA1B, HSPA6, HSPA8, HSPB1, HSPD1, HSPE1, HSPH1, IDH1, IER2, IFI27, IFI6, IFITM2, IL1B, IL1R2, IL1RN, IL3RA, IL7R, INHBA, IRS2, JAML, KCNMA1, LDHA, LGALS2, LGALS3, LGMN, LIPA, LMNA, LPL, LRRK2, LY96, MAF, MARCKS, MARCO, MATK, MFSD12, MIF, MMP1, MMP12, MMP19, MMP7, MMP9, MNDA, MPEG1, MRC1, MS4A4A, MS4A7, MSR1, MT1E, MT1G, MT1X, NAMPT, NLRP3, NMB, NPL, NR1H3, NUPR1, OSBPL8, PDK4, PDLIM4, PGAM1, PHLDA1, PKM, PLD3, PLEK, PLTP, PMP22, RAB13, RAC2, RALA, RARRES1, RGCC, RGS1, RGS2, RNASE1, RPL39, S100A8, S100A9, SAMSN1, SCG5, SDC2, SDC3, SELENOP, SERPINE1, SERPING1, SERPINH1, SLAMF9, SLC20A1, SLC25A37, SLC40A1, SLC5A3, SLC7A11, SLCO2B1, SOCS3, SOD2, SPP1, STAB1, TAGLN2, THBS1, TIMP3, TM4SF19, TMEM176B, TNFAIP3, TNFSF14, TREM1, TSPAN4, TUBA1C, VCAN, VMO1, VNN2, VSIR, ZFAND2A
Column: 41422_2020_355_MOESM21_ESM.xlsx-monocyte_to_mature_macrophage-Gene
Caption: in which we identified 30 and 210 genes up- or down-regulated (Supplementary information, Table **S9**)  Table S9

Genes (131): ACP5, ALOX5AP, ANKRD28, APOBEC3C, C12orf75, C1orf21, CAPG, CCL3, CCND2, CD27, CD44, CD63, CD69, CD7, CD74, CD8A, CD9, CD96, CEP78, CKLF, CLNK, CMC1, COTL1, CST7, CTSD, CX3CR1, CXCL13, CXCR3, CXCR4, CXCR6, DUSP2, DUSP4, EFHD2, ENTPD1, EOMES, FCGR3A, FCRL6, FGFBP2, FGR, FLNA, GAPDH, GNLY, GPR65, GZMB, GZMH, GZMK, HAVCR2, HLA-DPA1, HMGN1, HOPX, HSP90AA1, HSPB1, ICAM2, ID2, IFNG, IFNGR1, IL7R, ISG15, ITGA1, ITGAE, ITM2A, ITM2C, IVNS1ABP, JAML, JUN, JUNB, KLF2, KLF3, KLRB1, KLRC1, KLRC2, KLRD1, KLRF1, KLRG1, KRT86, LAG3, LGALS3, LITAF, LYAR, LYST, MKI67, MT2A, NKG7, NOP53, NR3C1, OXNAD1, P2RY8, PATL2, PCLAF, PCNA, PDCD1, PHLDA1, PIK3R1, PLAC8, PLEK, PLP2, PRF1, PTGER2, PTMS, RANBP1, RASGRP2, RBPJ, RGS1, RIPOR2, RRM2, S100A4, S1PR5, SAMSN1, SH3BGRL3, SH3BP5, SIRPG, SIT1, SPRY1, SRGAP3, STMN1, SYNE2, TC2N, TIGIT, TK1, TNFRSF18, TNIP3, TPI1, TRAT1, TUBA1B, TXNIP, TYMS, TYROBP, VDAC1, XCL1, ZEB2, ZNF683
Column: 41422_2020_355_MOESM21_ESM.xlsx-CD8_T-cell_lineages-Gene
Caption: in which we identified 30 and 210 genes up- or down-regulated (Supplementary information, Table **S9**)  Table S9

Paper: PMC7608385 (part 2 of 2)
